Paper: PMC6008479
Gene lists read by software from the paper's tables and supplementary files (Rummagene). Names were converted to human gene symbols, whatever the organism studied; row order is not kept.

Column: 41416_2018_116_MOESM10_ESM.doc-0-Supplementary_Table_S5_A_list_of_differentially_expressed_genes_related_to_migration_and_angiogenesis_of_BC_Fold_change_2_P_0_001
Caption: VEGF-A, TGFB1 and MTSS1 related to migration and/or angiogenesis (Fig. 3b and Supplementary Table **S5**)  Supplementary Table S5
Genes (16): MET, ITGB3, MMP7, TGFB1, MTSS1, TP53, CD82, SMAD2, CDH1, KISS1, MMP11, HPSE, FN1, CD44, MMP13, FAT1
